Gene lists read by software from the paper's tables and supplementary files (Rummagene). Names were converted to human gene symbols, whatever the organism studied; row order is not kept.

Genes (1606): HK1, OLA1, PSMA7, PDIA4, MRPL44, GRB7, TMEM205, RBBP7, SDF2L1, IQGAP1, CAD, POR, COPA, SARNP, PRKCSH, RPL13, PSMB2, PCMT1, PABPN1, HADH, HSP90B1, CRK, STT3A, XRCC5, TJP1, PEPD, BIN1, ACBD3, COPS2, ALDH1B1, TIMM44, TPP1, RAB6A, NAA10, PTRH2, TFPI, RTN4, DNAJA2, FN1, SAMHD1, DDX5, PSMC3, EIF3J, MRPS23, GRN, COX5B, CKAP5, COPG1, GNAI3, CNN3, GSTK1, AAMDC, PYCR1, CCT4, GALK1, COTL1, CZIB, JPT1, FAM114A1, PSMG1, ZYX, HARS1, BLVRA, DNAJC9, PA2G4, SDF4, PICALM, PBXIP1, CAP1, AP3D1, PTER, EML2, HMGA1, TUBB6, EXOC4, ECPAS, CCDC124, SRP14, TPD52, PRPF6, SCRN1, DNAJC7, TMOD3, APP, BAG2, SEC22B, HNRNPLL, HNRNPAB, TPD52L1, FUBP3, NOSIP, AKR1B1, H1-4, TMPO, HSD17B10, WBP11, EIF4B, FLII, DSP, SKIC8, DPM1, GGH, NUDT5, CDC42, PHB1, RAB2A, USP5, XRCC6, CRIP2, PAPSS1, TIA1, PPM1B, PTMA, MPST, CETN2, LETM1, SUMO1, PSMB5, RPL32, TYMP, IDH1, LASP1, DIABLO, PRMT5, HSPE1, SMAD3, BLVRB, DRG1, NIT1, SNRPD3, SH3BGRL, RPS24, IDE, EBNA1BP2, SNRPC, PSMD8, RAB14, ARL3, RPS19, CALR, U2SURP, HSPA5, VTA1, S100A13, ABRACL, SMARCC1, DLST, CNPY2, ELP1, SF3B2, SAMM50, IGF2BP2, KPNA3, NDUFA10, ITPA, MRPL28, EIF3F, BCKDHB, RBM8A, CSNK2B, ALDOA, SF1, YWHAE, ASNS, YWHAQ, TMX3, XPNPEP1, GSS, SUB1, AKAP12, QKI, PPP5C, NDUFA9, EIF3M, MAPRE1, APEX1, PSMB1, PYGL, CDC5L, FLOT2, SCARB2, PPP1R7, PIP4K2C, TOMM34, UBE2V1, NUP155, RALY, NEDD8, PSMD6, NXN, CSRP2, CAPRIN1, APOA2, LSM14A, CBX5, MAP2K2, FH, PITRM1, ACO2, ALDH4A1, TIMM13, COX20, PTPA, AIFM1, EIF3H, ACADVL, SURF4, DCTN2, DAD1, CTPS1, UBE2D2, SSBP1, RRP12, ERLIN2, HEBP1, AASDHPPT, HNRNPU, CUL3, DLAT, RAB10, CKAP4, NAA15, GOLGA2, PPP1R12A, PRPSAP1, MRE11, PLXNB2, SLC25A10, TPM4, DENR, CBR1, NENF, CS, EEF1A2, PRDX3, MCRIP1, DHX30, ZC3HAV1, CYCS, RPS25, UBA3, SNX6, COPS5, MRPL49, EIF4H, GAPDH, EIF3L, RUVBL2, XPO5, SQOR, OXCT1, ASPH, AGK, EGFR, HNRNPD, TUBA1C, DBNL, TM9SF4, TMEM43, VIM, P4HA1, OGDH, YAP1, DHRS7, PCBD1, PDCD6IP, RAB7A, CHORDC1, GNB1, MYH10, NAGK, DARS2, FASN, RTCB, RANBP3, SF3B1, RBM4, PMPCB, NDUFV1, COMMD9, ABR, UBE2K, ANP32A, FLNA, AK2, PSAP, STRBP, PRPF8, ABCE1, RAB21, ANKFY1, EPB41L2, SLC2A1, PAK2, ATP1B1, NPEPPS, FAM120A, RDX, IPO5, FSCN1, NOP2, AP3B1, NUP160, ADGRG6, DAZAP1, SUGT1, MRPL13, HNRNPR, PEBP1, MRPL47, RPS11, CLTC, NUCLEOLIN, ARHGDIA, SNX1, GSTO1, THRAP3, UBQLN1, DUSP3, TCEA1, PNPT1, CAPN2, SEPTIN7, XPOT, MAT2A, KHDRBS1, RRAS2, RARS1, UQCRC2, DTYMK, HNRNPK, ERAP1, ITGA3, DYNLT3, CORO1B, RPL7, CORO1C, GTF2F1, KHSRP, CALD1, PSMD13, PSME3, ATP6V0D1, AK1, TBCE, CAPZB, FAHD1, PSMB6, CD109, RCN1, MANF, STOML2, PMPCA, HYOU1, G3BP1, SMC3, HNRNPUL1, RPS3A, ANXA7, HUWE1, DDX23, FBL, GSN, ACAT1, DARS1, LANCL2, MCM4, EFHD2, PGM2, ACADM, RPL23A, JUP, PMVK, HPRT1, PEA15, PRPS1, SGTA, ATP1A1, EIF5B, PAFAH1B3, CNN2, DRAP1, LONP1, DDX1, PRDX5, TUBB4B, SERPINH1, TCERG1, PGLS, RPS28, FEN1, RPS18, SMS, PHF5A, LRPPRC, CNOT9, PFKM, TMSB4X, CIAPIN1, CHD4, USP9X, HSD17B4, TIPRL, ATP5PB, TRIM25, SUCLG2, DYNC1LI1, GOT1, VDAC3, TXLNA, RPL24, YWHAG, RBBP4, TBCA, NASP, PPP2R2A, DEK, PPA1, PLOD3, NDUFB4, ATP1B3, ZMPSTE24, ANXA1, NME2, SEC31A, SH3GLB2, AK4, ASL, UGP2, OPA1, RAN, RPS29, MCM2, MCM6, TM9SF3, ECI1, HSPH1, AP3M1, CA2, YARS2, ATP6V1H, NPNT, UBE2I, IWS1, SEPTIN11, IGF2BP1, HSP90AB1, SRPRA, DSG2, CTBP1, MRPS18B, VAPA, RER1, NDUFS1, RTRAF, TKFC, HDGFL2, PQBP1, VPS4B, PSME2, MAP4, TIAL1, COXFA4, FKBP8, CTSZ, NNT, TUBB, SSB, FKBP3, PFDN2, RABL6, GMFB, PRKAA1, NDUFA7, ATP5PO, LYPLA2, AHCY, MCAM, SNRPD2, SMARCE1, HYPK, NANS, TPR, MRPL37, SRSF7, NUDC, ATAD1, PLS3, ANXA11, TSFM, PGD, RPA2, MTCH2, CARS1, MYBBP1A, UMPS, PGK1, SEPTIN10, MRPL22, TOMM70, CLIP2, PCNP, ACADS, ANXA5, KLC3, PFDN5, HMOX1, NPC2, LAS1L, MRPS9, SND1, ZRANB2, EHD1, SAR1A, AP2B1, DDX39A, CLU, CUL2, STIP1, CACYBP, DDX6, RPS15A, DDX47, MICAL1, HGS, EEF2, TPM1, LARP1, AARS1, PSMC5, GDI2, CPSF1, ECHS1, HSPA4, CHMP4B, ZFR, ISYNA1, SLC3A2, PKM, ACAD9, FBXO2, CHERP, FXR2, DYNLL1, IPO9, IGF2R, TLN1, NDUFS6, RPL21, KRT18, AGPS, DBI, RBM14, PSMB7, TOMM22, STK4, NUTF2, CLIC4, ERC1, ESD, TIMM50, SLC25A5, RPN1, NME1, CFL1, ATP5PF, HNRNPA2B1, PRPF4, MYO6, LANCL1, MRPS28, PSMA5, RPL17, ABCD3, ENO2, EWSR1, ISOC1, PRDX1, BID, RPL7A, ALDH9A1, TMX1, NLN, HDGF, ADK, GSPT1, UCHL3, IGF2BP3, EIF2AK2, MACROD1, UBE2N, NDUFS2, GDF15, IMPDH2, EIF4E, ATP6V1F, GNA11, RACK1, CPT1A, TAGLN2, SPTAN1, SUPT5H, PSMC1, VPS26A, STAT1, BRIX1, AHNAK, ALDH3A2, STAU1, SRSF2, UQCR10, IPO4, CCAR1, DDX39B, MTPN, UPP1, TARDBP, PCBP2, FKBP2, TRA2A, PTCD3, EXOSC5, ACACA, RPL27A, NUCB1, MTHFD1L, DCXR, DYNC1I2, PFKL, BSG, ETFB, CDK1, SSR4, GSR, SNU13, CSTB, OAT, DYNC1LI2, MATR3, PARK7, HSPA9, ACTR1A, NSUN2, EIF6, XRN2, ASAH1, SF3B6, BASP1, PLAA, BCAP31, BCAT2, MYL6, HDAC1, AP1G1, TPM3, RPS17, PPP2R5D, HNRNPH1, GALNT7, UQCRQ, TIGAR, HACD3, SRSF1, RPL9, PSPC1, MRPS27, MRPL18, BTF3, DYNC1H1, SYNE2, SEPHS1, LMAN1, GTF2I, SRSF11, RPL38, ATXN10, GRB2, UPF1, CCT2, SNRPB2, TXNRD1, POFUT1, STX7, SRR, NCEH1, TIMM9, U2AF1, CCDC6, DDX19A, CELF1, ATP5ME, HNRNPH3, NUP50, ACIN1, HNRNPA3, MRC2, EZR, RPL15, OGA, ITPR3, COPZ1, NARS1, GPD2, VPS29, SPTBN1, MRPL1, ATP6V1A, PSMC4, DCTPP1, EXOSC6, SEPTIN8, SNRPA1, PPIL1, SRSF9, RPL27, PLIN3, DECR1, GFPT1, ARPC3, SNRPD1, NIPSNAP1, CALU, SHPK, RPL13A, CPNE1, IDH3A, CTSA, ALDH18A1, NPM1, NUP205, TKT, PPL, TFG, CYB5R3, ATAD3A, TRIOBP, SNRNP200, PDIA6, CPNE3, P4HB, FLOT1, SRM, IGFBP7, KLC1, COPG2, KCTD12, NDUFS7, WDR77, SEPTIN9, MRPS26, ACTR3, TUBA1A, CCT8, SLC25A6, CD44, PSMF1, TRIM28, UBA1, NIT2, GOLPH3, SORD, ATIC, NDUFA5, LPP, PSMA6, PPP1R13L, TUBB3, GFUS, PSMG2, LUC7L2, HADHB, HIBCH, MYOF, BOP1, MOGS, SERPINB6, GLS, TNS3, PPID, LMNB2, KPNB1, FLNB, SNX9, PFDN4, OCIAD1, CYC1, ABCF1, MTHFD1, RPS4X, GSTP1, GNB2, PAFAH1B2, PFAS, UROD, VCP, DDX46, PIN1, GANAB, ARPC2, ERP44, RPL18A, CD59, MYH9, S100A10, RPLP1, OGFR, SF3A2, LDHA, HAT1, TUBB4A, PTBP1, ALDH7A1, NONO, UBA6, GLB1, DPYSL2, PPIB, RBM39, RNH1, ARPC5, MARCKS, EEF1E1, MAT2B, PSMD2, RBBP9, SLC25A24, UAP1, HNRNPF, HNRNPH2, PTPN11, RPL28, MSH2, OPTN, CBX3, CAPZA1, TBCB, IDH2, NAP1L4, AK3, TXNDC12, HADHA, NACA, SMARCC2, SHTN1, NDUFB10, ALDH1A3, EIF3I, SLIRP, NAE1, DCTN3, FUBP1, TES, UBE2M, RPS8, LAMA5, PXN, METAP1, MYDGF, ARFGAP1, SNRPA, RPA1, PITPNB, ENSA, CDV3, FAM162A, EIF2S2, TTLL12, GNAS, SRSF10, S100A6, RBM25, RPL22, LSM3, DCTN1, ANP32B, SDHA, PCK2, PSIP1, YWHAZ, PRKAG1, ANXA6, TOR1AIP1, RPL12, SRRT, PAICS, CUTA, PGM1, GPX1, SEC16A, SEC13, BAX, SYNCRIP, EIF4A1, RPS14, G6PD, ABI1, YTHDF3, DNAJA1, VASP, CMBL, ILKAP, HDDC2, ARHGEF1, AHSA1, ARL6IP5, RPL10A, WDR1, RPS5, RPS10, EMD, UBE2Z, PYCR2, TPI1, PSMD14, PUF60, RPS20, EXOSC2, COPB2, MCM5, TMED10, PHGDH, NPLOC4, VDAC2, TGM2, ATP5PD, DSTN, COX4I1, PHF6, HNRNPC, PYGB, CYFIP1, COMT, HMGCL, SFN, NMT1, ARPC1A, TFRC, RPS27, COPB1, BUD31, OCIAD2, TSN, USP14, PPP2CA, CBX1, SF3A3, LTA4H, CMPK1, GMPS, RCC1, MVP, ACP1, SART1, CTBP2, ILF2, ERO1A, CAPN1, NCKAP1, PSMD12, PDCD10, DDOST, IKBIP, CAT, MAP1B, RCC2, SLC25A13, FARSB, SMC4, PPIA, ABHD14B, RPL3, RPS3, NOLC1, DAP3, SON, MRPL48, IRF2BPL, GDI1, DCTN4, HSPD1, SNX12, CHCHD3, ACTN4, SYNGR2, CAND1, COL18A1, EIF1, ETF1, MSI2, SRRM2, ALDH16A1, ACTG1, RPS2, NDUFS8, HNRNPM, SEC23IP, SKP1, VAC14, RPL11, NUDCD1, PDXK, DRG2, PPA2, LAP3, CLTA, CAST, CLINT1, NOC2L, TXN2, PHPT1, ADAR, ATP5F1C, HSDL2, ADSS2, RPLP2, RANGAP1, CSE1L, GRPEL1, GSDME, HSD17B11, GNG12, DUT, RAB1B, MCM3, TUBB2A, ILK, SPATS2L, TRIP10, RAB5C, SEC24C, PARP1, GART, NDUFS3, HAGH, MRPS35, EXOC1, NIBAN2, ELOB, COX5A, AFG3L2, LMAN2, PSMD1, COPS4, SUMO2, RAB5B, H4C1, SRSF3, TATDN1, YARS1, CUL4A, CAVIN1, HSP90AA1, UBASH3B, WDR12, PSMD5, ETHE1, LRRC47, ADSL, RPS21, PDCD4, DVL2, CAMK2D, GPX4, FAU, PPME1, CANX, ATP5F1A, ERP29, XPO7, KARS1, TRIP13, ERH, RAD50, TMED7, PSMD11, LRRC59, GORASP2, GOT2, MIF, PRDX4, DNM1L, ACO1, FAF2, RNPS1, TUBB8, CCAR2, APRT, EIF3G, MRPL4, EFTUD2, EIF3K, NDUFV2, ESYT1, CRYZ, HNRNPA0, TXN, EIF2S1, RNPEP, NUP210, EDF1, LAMP1, PDCD5, MLEC, PSAT1, ARHGAP1, LDHB, RPL36, PABPC4, AP2A2, HSPB1, TSLIG3B, PAPSS2, SF3B3, PFDN6, NUCKS1, SLC25A11, UGGT1, MACF1, PTGES2, STXBP1, ABHD10, MACROH2A1, NAP1L1, LARS1, ALDH1A1, APPL1, SRSF6, RPS6, RPL31, COPE, DDB1, MSH6, COX6C, CASK, MAPK1, FKBP1A, EMG1, NCLN, YWHAB, AP2A1, MYG1, CNDP2, IARS1, ACAT2, QDPR, UBE2L3, GNPDA1, NOP58, RRBP1, HSD17B12, WNK1, SH3BGRL3, RPL34, CLPB, SFPQ, SCP2, DNAJC10, TUFM, NUDT21, DIAPH1, EIF4G2, SRP72, TUBA4A, HNRNPUL2, AIP, RPS16, APMAP, IL18, EDC4, RAP1GDS1, PTK2, PLEC, PPP1CB, PNP, FUS, NUP214, PSMD3, PRKDC, STMN1, CDC42BPB, ABHD11, SOD1, CPSF6, ATP5MG, GNS, SRP68, EIF3A, DNAJC8, HMGB2, ELAVL1, MAGT1, PRPF40A, ADRM1, DNM2, EIF4G1, ACTL6A, FDXR, CMAS, PRCP, UQCRC1, PPCS, PDLIM1, UBTF, SRP9, ANP32E, GRHPR, ATP6V1B2, AHNAK2, RBM12, NAPA, TPT1, UBR4, YBX1, UGDH, SUCLA2, ACLY, BZW1, CTNND1, TXNL1, PCBP1, ARPC4, CCT5, PFDN1, CRAT, SLC7A5, NHERF1, PTGES3, SAFB2, ACOT7, HNRNPDL, NTMT1, EPRS1, UFM1, PRDX2, PRMT1, OSBP, SART3, AIMP2, HCFC1, GPI, CIRBP, FABP5, MGST3, PSMA4, SDHB, RPL5, CCT3, TNC, SET, LRRFIP1, NDUFS5, TNPO1, NDUFB7, LMNA, COPS6, GNAI2, AGFG1, PTK7, SPR, UBAP2L, TCP1, CYB5B, IPO7, DFFA, FKBP10, TMX4, TWF2, ECH1, RSU1, SMARCA5, G3BP2, NHLRC2, ALYREF, WDR82, EIF2A, ELAC2, DPP3, ACAA2, PSMC2, ETFA, NPM3, KIF2A, TARS1, SUCLG1, CAPZA2, RTCA, DDX42, HNRNPL, PELP1, SHMT2, CRKL, ROCK1, RHOA, SEC23A, VPS35, ARCN1, CNBP, PSMA2, MMS19, SMU1, PRPF31, EIF3B, EIF4A2, ATP5MF, SOD2, ANXA4, SNRNP70, MRPS31, CSTF2, MYO1C, LYPLA1, S100A16, RAB1A, BOLA2, VAT1, AKR1A1, CTTN, PHB2, YBX3, PDAP1, CD2BP2, PSMA3, CSRP1, IMPA1, SSRP1, STK24, FKBP4, EEF1B2, PDLIM5, SLC25A12, CBFB, PSMD7, SEC23B, PURA, NDRG3, RPL19, HEXB, VDAC1, EEF1G, RAVER1, RPS23, NAPRT, S100A11, STAT3, GLOD4, BANF1, BCLAF1, RPS7, SLC25A1, FHL1, CBS, NSFL1C, ADH5, ACOT9, SPAG9, SMC1A, LAMP2, SNRNP40, SAE1, SCCPDH, FASTKD4, HINT1, GAR1, RPS12, CDC37, DHX9, KTN1, ZNF207, PSMB4, ME2, PDHA1, TRMT112, ATP5F1D, CLIC1, GLO1, PSME1, PPP1CA, C1QBP, ACY1, IMMT, PSPH, EIF4A3, CD2AP, SF3A1, PSMD9, DNASE2, RPSA, RAE1, ARF5, PSMC6, UQCC2, PAFAH1B1, SEC11A, LGALS3, UQCRB, PSMA1, IARS2, RPL4, AP1B1, NAGA, GLG1, NSF, RPS13, TXNDC17, FIS1, AP3S1, RPL18, TBCD, APEH, LMNB1, APOA1, CAPNS1, MCTS1, CCN1, POLR2H, PDIA3, AP2M1, PTGR1, ATP6V1E1, MRPL50, ACTR2, PDCD6, TXNDC5, PAIP1, RPA3, RUVBL1, XPO1, MCCC2, ENO1, BLMH, ATP5F1B, CNOT1, NOP56, TCOF1, ATP6V1G1, RSL1D1, NDRG1, CNPY3, RPS9, GFM1, RPL10, PREP, RANBP2, RO60, PRPF19, BACC1, LGALS1, NHP2, TP53BP1, API5, DBN1, MSN, SEC61B, ARF6, KIF5B, CTSB, ATP2A2, DLD, DNPH1, PSMD4, VCL, AKR7A2, PSMB3, TAF15, PADI2, SNRPF, RPL30, UBLCP1, NDUFA8, TSNAX, BCAM, DPP7, RAD21, RAD23B, PPP2R1A, ACTN1, UNC45A, PRKAR2A, ITGB1, ADAM10, FARSA, ENAH, RANBP1, PCNA, ARF4, PLOD1, HIBADH, RPL37A, COX6B1, CPOX, GCN1, DDX19B, OTUB1, PFN2, PTBP3, AIMP1, LPCAT1, PACSIN2, NUP93, PGAM5, ICAM1, MRPL10, ALDH5A1, ALDOC, RPL6, EXOSC1, TWF1, PNN, GLRX3, PFN1, CTSD, MRPL38, SRI, PDHB, SHMT1, RPL8, VARS1, MRPL2, TMED9, PGAM1, PCYOX1, SREK1, TRA2B, UTRN, LSM2, DDX17, HDLBP, STRAP, ARPC1B, SNX3, EEF1D, ELOC, NUMA1, DHX15, HSPA8, NIF3L1, MRPS22, BUB3, PCYT1A, TPP2, ILF3, GRSF1, CCT6A, RECQL, STK39, UBXN7, LAMTOR1, MT-CO2, DKC1, ARPC5L, TPD52L2, PNKP, TRAP1, MRPL19, EML4, UBA2, EIF3D, YWHAH, NUP62, SUMF2, U2AF2, NCBP1, TMSB10, CAPG, COLGALT1, RPAP3, CCT7, WARS1, MDH1, GBE1, CYRIB, MRPL12, MDH2, SERBP1, GPS1, RPN2, GM2A, FXR1, RPL23, SPTLC1, SEC61G, TALDO1, GAMT, SAFB, USO1, SRSF5, MAVS, IST1, MTX1, SLC25A3, FTO, SRSF4, SUPT16H, CNP, PFKP, PTMS, PRDX6, PRKRA, RBM3, SEC61A1, UBQLN2, NQO1, ANXA3, EIF3E, SFXN1, DDAH2
Column: mmc5.xlsx-all_proteins-Unnamed_1

Genes (1795): RPS13, CFL1, FAM50A, PPIH, PRMT1, SDCBP, SRSF10, PSMD9, PSMA6, MCM5, COPS8, SHMT1, KPNA2, SNX5, CPOX, SLC25A3, UBE2I, PRKCI, U2AF2, GGH, PDCD10, FLNA, SMC3, QDPR, HSPB1, TXNDC17, COX7A2, MRPS17, CIAO1, RBM3, WDR12, NDUFA10, RPS6, NCBP1, ZNF326, PFN1, GCN1, HADH, TARDBP, YY1, TUBB4A, SKIC8, HNRNPH2, SGTA, ARPC5L, HNRNPA0, UBA1, ALDH1A1, ACTR2, RUVBL2, FAM120A, TMA7, PEX14, GUK1, TRMT10C, ABHD10, COX5B, CDC42, CBR1, EIF5B, NDUFA6, MRPL58, PAPSS1, RAP1GDS1, CCAR2, H3-7, PSMD13, ALDOC, DENR, ALDH1A3, CHMP1A, PSMB2, PPIB, UBXN1, SFXN1, TRMT112, NUDCD1, COPS6, FLNB, HK1, PLIN3, ARPC3, PAWR, SNX3, ELOB, STX7, ATP5F1C, GMFB, RPS14, CTNNA1, SNX9, ARPC4, DDAH2, ADSL, NUP155, MARCKSL1, PDCD4, DKC1, EBNA1BP2, FLOT1, SNX12, MYBBP1A, HNRNPU, GNB1, DNAJA1, RAB2A, TNC, CHD4, DYNC1H1, DSTN, MRPS22, PAK2, DDX46, IDH3B, SAFB, CLINT1, RBM17, ERP29, GART, EEF1B2, LMAN1, ESD, GRPEL1, WARS1, CHMP4B, FLYWCH2, ISOC1, NOSIP, NAPRT, CPNE1, POLR2H, PRPF8, UPF1, PSME1, TIMM8A, GPX1, TRIM25, RPL30, PEPD, ASAH1, YBX3, LRRC47, TMPO, RAB10, CAVIN1, TIGAR, CSTF2, GRIPAP1, RIC8A, EML4, MACROH2A1, TXNRD1, NSF, NUCKS1, RPN2, RSL1D1, CNN2, SUMF2, HNRNPR, PLOD3, CRIP2, HCFC1, C1orf174, NUDT1, APPL1, IRGQ, SUPT16H, GTF2I, TIMM10, ANP32E, RPS5, ATP1A1, RAB1A, PSPH, MRPL45, PHPT1, PABPC4, YLPM1, PPP1R14B, HSD17B4, ADRM1, RPL35A, ABI1, POLDIP3, MRPL18, PPP6C, PPP2R2A, IMPA1, EMD, GSN, PTCD3, PSMB3, SHC1, PPP1R7, COPS2, CORO7, EPRS1, HNRNPF, POGLUT3, RPS9, RPS25, PITRM1, TCF25, LAMTOR1, SEC31A, COA7, AARS2, NDUFB4, USP5, TACC2, ATP5PO, PAFAH1B1, TTLL12, TBCB, SSB, MTCH2, RBX1, ACTG1, BASP1, CCT4, NPM1, ALYREF, CBX3, SMC4, ADNP, GDI2, PSMC3, TARS1, CYFIP1, SLIRP, EML2, PBDC1, TRIOBP, AP3S1, UBAP2, STIP1, ATP5PD, RTRAF, FXR2, NHLRC2, RCN1, UBE2D2, ELOC, MACF1, PTPRF, HDAC6, NUDT21, SH3GL1, PRPSAP1, GNAI2, ECI2, WASHC3, MFAP1, HSD17B10, VDAC1, ENO2, DRG1, LGALS3, SFPQ, SKP1, PRPF6, IDH3A, IGBP1, DDX19B, PSMD1, CTNNBL1, NUMA1, CAP1, APEX1, RPL14, EFHD2, WDR5, UBE2V1, LMNB1, RBMS2, EIF3I, BSG, STK24, SUMO1, OCIAD1, NUBP2, CTSA, NUP214, WDR1, CAPZA2, AK1, RALB, PPT1, CLPX, UFL1, EPN2, CAPN1, MRTO4, MDH2, FTH1, CTNND1, PRKRA, GALK1, SNRPD3, PPFIBP1, KIF5B, USP9X, ACIN1, TMSB4X, LUC7L2, RPS7, NDUFA12, LDHB, PSMA2, BCCIP, RAB6A, PDP1, MCM6, COPB1, RARS1, DBNL, TRA2B, CHMP1B, GSS, PNPT1, DUT, RPS16, SARNP, MRE11, YWHAB, GDI1, PSMD4, VASP, EMG1, NOLC1, HADHA, PDCD6IP, WDR77, SF3A1, SND1, PRKAR1A, NME2, SNRPC, FASN, PYCR1, SBDS, USO1, UBASH3B, PPP1R13L, ASL, RRP9, PRPF4, NANS, SOD1, TWF2, ACADSB, PRKCSH, SERPINB1, RPL32, KPNA4, DCTD, ARPC1B, MIF, TIMM50, DDX6, CARS1, IST1, COLGALT1, SORD, MESD, GPS1, MRPS27, NUDC, AHCY, IARS2, SNRPA, ACADM, PRDX5, TCOF1, YWHAE, CAPRIN1, UFM1, PFDN5, PFDN1, PSMD2, CLASP1, CPSF1, SNRPD2, DHX15, MTX2, GNAS, NAGK, HEXB, DDX19A, CLIP2, FARSB, PYM1, SRP14, PIN4, SMARCA5, ABHD11, EIF2S1, SNRPF, RPS12, SHPK, CCDC12, RECQL, TRA2A, MRPL4, ALDOA, SEC16A, HNRNPL, PXN, EIF4B, PEBP1, HDGFL2, SH3KBP1, DNAJC11, PSMC4, MRPS9, NIT2, PSMD6, PMPCA, SRP72, TBCE, GLRX3, DPP3, PCK2, MAP4, PSMB6, H2AC21, CNDP2, PSMB4, FAM114A1, CPSF6, AP1G1, UNC45A, FABP5, PDCD6, UBE2G2, ATP5F1B, NOP2, LMNA, NDUFB9, ARL6IP4, NUCB1, RBPMS, LYPLA1, PAFAH1B3, STAT3, EIF3H, COX6C, MRPL24, TIMM9, TALDO1, NAT10, CCT6A, STK4, CAND1, CMAS, DDX21, HSPA4L, NCAPD2, CD9, PDLIM1, CIRBP, IGF2BP3, CUL4A, POLDIP2, TMX3, COPG2, CLIC4, CTSC, DIABLO, CRK, CFDP1, MCM4, ATP5PF, KPNB1, ACO2, CFL2, RPL3, ABCF2, UFC1, PCBD1, RPL37A, CTTN, HNRNPA3, NFS1, PCYT1A, SART3, ECHDC1, CCT8, SRSF7, PCNA, ACTN4, CRYZ, PSMF1, MRRF, RPL29, RPL13A, DDX5, SLC3A2, LSM12, H4C1, CAPZB, TXNL1, ACADS, THUMPD1, CTBP1, PHGDH, BTF3, TOM1, NDUFV1, RTN4, RPL24, NONO, HYPK, LAP3, CNP, SURF4, CSE1L, PYGL, RAB8A, RPS24, OGA, STOML2, NCAPH, TPT1, PSMC1, BANF1, STXBP2, TXNDC5, ITCH, DFFA, SPAG9, UBE2Z, BLVRB, APRT, PFN2, RBM22, SRRT, CYB5B, FSCN1, ACAT2, GLOD4, MAP1S, MTDH, ACO1, FXR1, CCDC22, PDE6D, XRN2, RANGAP1, MRPL11, LGALS1, RPL7A, CALR, POLR2B, NIPSNAP2, DLG1, HP1BP3, SF3A3, ITPR3, H1-0, TPI1, RPL8, DHX9, USP7, SRP54, ICAM1, PSMD8, DNPH1, PPM1B, MRPL39, HMGA1, MAP2K2, VCP, EIF1, PSMA4, SQOR, FAHD1, CCN1, COQ9, HSPBP1, EMC2, CAMK2D, SCP2, EIF3E, STXBP1, ACAA1, UBE2L3, GSDME, MANF, PARVA, ACAD9, VAPB, AKAP9, UBE2H, IGF2BP1, MRPL28, SSR4, RPS29, HSPE1, FAU, ACP1, SF1, BZW1, PABPN1, RRS1, EEF1A2, AKR7A2, HUWE1, PARP1, ADAR, ERH, RANBP1, C12orf57, STRAP, RRP12, NDUFB10, CAPNS1, IMMT, DARS2, SMCHD1, RPN1, TMED10, LUZP1, ZNF185, MRPL1, TPR, DHX30, RPL19, SRRM2, HOOK3, IWS1, GNS, ARPP19, MRPL37, ENY2, MRPS28, ACBD3, CLPP, EIF3L, PPID, HEXIM1, MRPS11, RNPEP, CD44, FBL, ABR, SMS, SNRNP70, RAVER1, AP3M1, PSMA7, ITGB1, TIMM8B, CRKL, NDUFS1, SRPRA, SPTLC1, RCC2, ARHGAP18, NPLOC4, RAD21, MRPL48, HNRNPA2B1, CUL1, TFAM, RSF1, YARS2, ERP44, ACTR3, ARHGEF1, HMGB3, LMNB2, TKT, CCT7, EHD1, MRPL13, CDC37, MCM2, DBN1, EVPL, BUB3, RPL15, CALU, EIF3G, BCAP31, EIF4A2, RUVBL1, ECH1, PYGB, ADPRS, AP3D1, FKBP4, NDUFA2, TRIP10, DIS3, ITPA, PPA2, PPA1, BCAS2, WDR70, DNAJC10, SUMO2, CSTF1, AHNAK2, TES, BRIX1, PDIA6, NCKAP1, DNASE2, CSTB, NOP58, RPS3, LRRFIP1, MRPL2, PPWD1, SEPTIN7, PTMA, PTER, UQCRQ, CAP2, CAT, HDAC1, MRPL40, MYL6, SHTN1, UBE2K, NIT1, YWHAG, CLU, JPT1, AIP, DNAJC9, HSPH1, SF3B1, SF3B5, DPYSL2, NDUFA7, SLC25A24, TOMM40, NR2C2AP, CEP170, NAA50, H1-10, SEPHS1, RAE1, POFUT1, TRNT1, RACK1, OGFR, SEPTIN8, CNPY3, BPNT1, NECAP2, ARF6, RPL6, NIF3L1, XRCC5, RPL18, PTK2, DPY30, PNKP, GDF15, PLOD1, VAPA, GADD45GIP1, PFDN2, ATP6V1E1, DDX50, PRPF19, CHTOP, PFKP, DAZAP1, RPL23A, ALDH18A1, SNX1, TCERG1, ZC3HAV1, FMR1, COPS5, STAM, RPL34, CCT3, EIF3B, IPO7, CCT5, EEA1, ARPC2, PDIA4, FKBP10, CCDC6, HSPA9, CETN2, FDXR, NF2, OSBP, PLEKHA5, MRPS31, RBM10, TRAP1, NAA10, ANXA4, ITGA3, RTCA, TJP1, NDUFA8, PTGES3, EEF1E1, PAFAH1B2, UBR4, TUFM, ANXA7, ELP1, SCPEP1, BTF3L4, RNPS1, SEH1L, RPL22, HADHB, NAPA, ENO1, MYOF, GOT1, PPL, PRDX1, RRBP1, CLIP1, ETFB, TUBB8, TUBB4B, PCBP1, MAPK14, GTF2F1, MRPL12, MYH10, SLC25A11, UBQLN1, DDAH1, TSNAX, LDHA, EIF3K, PRKAR2A, PKM, EFTUD2, PPP5C, PDIA3, IK, COL18A1, ADK, CS, YWHAQ, TATDN1, PARK7, GSTO1, RAD50, ALDH7A1, OLA1, YAP1, MRPS14, PES1, EIF5, CDC73, MAGED2, ILF2, AP2B1, EXOSC6, RPS3A, PRMT5, RGS10, NOP56, RPS15, RPS17, PHF6, ALDH9A1, LRPPRC, TUBB2A, TIMM44, PRDX3, TUBA4A, DARS1, PHF5A, DR1, POLE3, SRSF5, PMVK, SMU1, GRN, PIN1, GET3, KRT18, NIP7, HSDL2, DCTN4, SLC25A1, LRRC40, TXN, RPLP2, MRPS7, IDE, TGM2, YBX1, ASPH, ECPAS, FARSA, FBLIM1, PPP2CA, CCS, OPTN, UBE2M, VARS1, SEC13, SERPINH1, DCTPP1, EIF3F, PGAM1, PGAM5, VDAC3, CHCHD6, EIF3M, HMGB2, WDR18, SON, SSBP1, PPIL1, MYH9, DCTN2, FERMT2, IGFBP7, NME1, RO60, UBA3, CYC1, AP1B1, ATP5F1A, SPR, NCBP3, OGDH, PTPN11, THYN1, RPL5, OXSR1, MSN, ACTN1, IQGAP1, COPE, CORO1B, MYDGF, BAX, UBE2N, AKR1B1, NDUFS2, NDUFAF2, S100A6, MSH2, TXNDC12, GPI, AASDHPPT, ESYT1, SNU13, PGM3, THRAP3, PDAP1, EDF1, ETFA, PCBP2, ACOT7, SERPINB6, CHORDC1, ATP2A2, BCAM, KLC1, HMOX1, NPC2, NUP50, TUBB6, PDXK, SEC22B, EIF4A3, TOMM34, SDF4, UTRN, UAP1, PURA, TIMCC, ASNS, PPCS, MT-CO2, HSP90AB1, SOD2, LPP, ACSL3, SSRP1, SVIL, LONP1, IARS1, NQO1, PSME3, PSMD14, WNK1, VPS29, RPS15A, CD59, GSPT1, HGS, MTAP, NDUFS6, ZRANB2, RPS18, HINT2, PNP, TPRKB, PSIP1, PSMD12, NAP1L1, HNRNPC, COPG1, NUP54, RANBP3, PPM1G, CTSD, NPEPPS, CDC42BPB, UQCRC1, APP, SF3B2, BID, SORBS3, RPL11, DDX42, UBA6, DVL2, PTBP3, DBI, NSUN2, NUDT5, PCMT1, DDX1, TPP1, QKI, PRCP, GLB1, CSDE1, RPL38, MAPK1, RPLP1, SUGT1, VBP1, GOT2, UCHL5, ARF5, ERO1A, CYCS, AKR1C3, COPS4, SRP68, PHB1, PGK1, CNN3, TSFM, DOCK7, ARMC1, CKAP5, RNF114, IPO4, COXFA4L3, XPNPEP1, DECR1, MRPL49, COMT, UBTF, FKBP15, ATP6V1C1, ATXN10, YARS1, BACC1, TPM4, NOL3, SUPT5H, PPM1F, GRB2, CELF1, SRP9, ACADVL, GNG12, PTGES2, AGPS, LSM3, PSAT1, IKBIP, AIFM1, U2SURP, GPX4, DPM1, COPB2, HMGA2, CLTA, EIF3D, PACSIN2, LAS1L, MRPS35, NMT1, ILK, NLN, HSPA8, EIF2AK2, COPZ1, PGM2, TAGLN2, CAPG, SEC61B, GFM1, PPP2R1A, TOR1AIP1, GNAI3, PEA15, HAGH, NAE1, PCYOX1, CANX, MOGS, TFRC, SPTBN1, ENAH, COX4I1, GLS, TUBB3, KHDRBS1, RSU1, HNRNPD, CAD, TMSB10, EIF3A, KARS1, ACTL6A, NUP88, SNAP29, HINT1, RPL28, KLC2, PGLS, GCLM, DCPS, CHID1, RBM12, CCDC124, CLIC1, RPS10, C1QBP, RBM25, OCIAD2, LIN7C, NRBP1, DDX39B, ME2, DCXR, DEK, ATOX1, EXOSC2, GSTK1, CD2AP, RNH1, VAT1, NIPSNAP1, USP14, SNRPB2, BCKDHA, SRSF11, CUTA, MAPRE1, PAIP1, PGRMC1, NEDD8, TPD52, HSPA5, PFDN4, AK4, NAA15, RPL31, ATP5PB, MYG1, FKBP2, PAXX, TKFC, AARS1, FUBP1, EPB41L2, NHERF1, MCAM, MVD, TPM1, HMGN1, MRPL15, FASTKD4, SET, SDF2L1, SRSF1, RPS4X, EIF6, NXN, VCL, UGDH, NACA, ABCD3, AAMDC, PRPF3, SEC23A, TOMM22, STAMBP, P4HA1, TBCA, FKBP8, ELAC2, PDCD5, SF3B4, BOLA2, PPP1CA, MYO6, SEPTIN10, EIF4E, RPL12, CSRP2, OXCT1, ZPR1, MCM7, EIF4A1, RPS19, APEH, FBXO2, ALDH4A1, CCAR1, MIX23, XRCC6, ISYNA1, UGGT1, PDHX, MRPS26, TLN1, APOA1, ECI1, NDUFA9, FAM114A2, HARS1, GSTP1, SNRPA1, FEN1, PSAP, UBA2, ELAVL1, ANP32A, THOP1, VDAC2, ACOT13, ATP6V1A, TCP1, TSLIG3B, RPL27, CNOT12, PPME1, RPL21, COMMD1, CDK1, PQBP1, POLR1C, G3BP2, SMAD3, ASMTL, CSRP1, DDB1, EWSR1, HYOU1, RPL27A, BUD31, BRK1, UCHL3, U2AF1, RAB14, CDC5L, SF3B3, RPL4, AK3, ABI2, LASP1, SCRN1, SMARCC2, ACOT9, S100A13, ARFGAP1, SDHB, AK2, UFD1, PSMC5, MCM3, VPS26A, RPL35, MTHFD2, PNN, PKN2, HIBCH, TUBA1C, ATXN2L, PAICS, NUCLEOLIN, POLR2C, DNAJC8, ARHGAP1, PPP1R12A, NUDCD2, RRAS2, ARFGAP2, MAT2A, STMN1, SRSF2, TSG101, UROD, SEPTIN9, NSFL1C, CNBP, RPL9, SCFD1, DLD, PSMC6, TUBB, DNAJB11, M6PR, RAN, STAT1, GAPDH, TMOD3, NPM3, PSMB1, MRPL50, MRPS23, DLAT, DYNLL1, CYB5R3, PHB2, OPA1, FECH, ETF1, UQCRB, CACYBP, EZR, ATP5MG, MRPL19, PSMB5, S100A11, SYNCRIP, SNRPD1, SLC25A6, PGD, EIF2B3, PRKAA1, DNAJB1, CPSF7, PA2G4, RPS11, COTL1, PITPNB, SERBP1, G6PD, NUP62, MRPS18B, H1-4, IMPDH2, CUL3, PSMA3, VPS35, SYAP1, XPO1, SQSTM1, TUBA1A, ACAA2, HNRNPH3, LARP1, DTD1, PSMD11, PICALM, BCAT2, CBS, SAMHD1, SH3GLB2, NIBAN2, MAT2B, ANXA3, SPATS2L, GLA, HNRNPAB, RCN2, RBM14, TPM3, HBS1L, HNRNPDL, LTA4H, RBM8A, PDLIM5, DYNC1LI2, PPP1CB, RPL10A, RAI14, FUS, CIAPIN1, PRKDC, NASP, GM2A, CUL2, ERLIN2, RPL23, IDH2, DCTN1, FAM162A, SRI, LSM2, TBCD, CLTC, BLVRA, FN3KRP, AHSA1, DDX18, COPA, RAB1B, FLII, PFKL, SLC25A10, SART1, ACAT1, MTPN, SPTAN1, ATP6V1B2, SH3BGRL3, CZIB, NUCB2, PDHB, PSMD10, PLEC, UQCRC2, COX6B1, KIFBP, BAG2, ENSA, ETHE1, EIF3J, MANBA, CBX1, PYCR2, MCTS1, RAB5C, NDUFA13, SNX6, CD109, DDX27, ZNF787, OAT, DLST, OTUB1, CPNE3, MRPL38, AHNAK, SUCLG1, RPRD1B, RBBP7, DNM1L, PRDX4, ABCF1, AKR1A1, MSH6, CCT2, CMBL, NNT, SEC24C, CKAP4, RPL7, ARCN1, SMC1A, PSPC1, ALDH3A2, EIF4H, NDUFS8, ROCK1, MRPL47, PCNP, ERC1, GPKOW, MTHFD1L, EEF1G, RPL17, GOLPH3, EXOSC4, KGD4, PADI2, FKBP3, SNRNP40, SLTM, RPSA, CTPS1, HPRT1, GMPS, ABHD14B, TMX1, DNAJA2, IGF2BP2, EHD2, ARL2, CSNK2A2, GNB2, CHCHD3, PUF60, ANKFY1, NDRG3, MT1E, PRPF31, ARHGDIA, CDK5, RHOA, IDH1, EEF1D, PSMA1, HDDC2, AP3B1, SLC25A5, MPST, YTHDF3, AP2A1, EXOC4, ATP6V1G1, PPIA, HSP90B1, ATAD3B, HEBP1, MRPL3, PSMD5, MVP, SRP19, SYNE2, TXLNA, RTCB, H1-5, COX5A, ADH5, RFC2, GLG1, DUSP3, FKBP1A, SNRNP200, PMPCB, RPS28, LETM1, PSMB7, G3BP1, UMPS, HDGF, VIM, HNRNPUL1, TNPO1, TAF15, ACSL4, RBBP4, SF3B6, SFN, SUCLA2, ATP5MK, NUP133, TNS3, PTMS, SH3BGRL, DYNC1I2, CBX5, RPL10, RCC1, NUTF2, CRAT, PRPS1, FTO, TIA1, DDOST, PSMA5, CA2, STAU1, HNRNPH1, DYNC1LI1, GNPDA1, DRAP1, HIBADH, SNW1, S100A16, PSME2, IDH3G, LYPLA2, DNTTIP2, ARGLU1, MCRIP1, PSMC2, CYRIB, METAP1, PSMD7, ALDH1B1, TOLLIP, GANAB, RPS8, FH, RPL13, TMED7, WDR82, AKAP12, DNM2, ILF3, GPD2, MRPL10, SEPTIN11, DDX47, ACSF2, TRIM28, SRM, SH3GLB1, ABRACL, RDX, TP53BP1, PAPSS2, ACTR1A, PREP, PDE12, ISOC2, HMGCL, AIMP1, ZC3H14, PRDX6, NARS1, SUB1, RAB7A, PFKM, PSMG1, MAP1B, EIF2B1, APMAP, NDUFS3, CAST, PGM1, SHMT2, MRPL44, PFDN6, PTBP1, ATAD3A, YWHAH, RAB21, VPS4B, SRSF9, GATAD2B, PSMD3, SAE1, HSP90AA1, SLC25A13, EIF4G1, RPS27, SDHA, NAP1L4, CAPN2, ANP32B, RANBP2, RPA1, UGP2, PDIA5, RPS21, HNRNPK, FUBP3, WBP11, MCCC2, GFUS, NUP93, NUP35, EEF2, ANXA5, MATR3, SNX2, DNAJC7, LARS1, EDC4, RPA2, RBM15, FAF1, ARPC1A, ECHS1, PIH1D1, CNPY2, PDHA1, CLPB, BCLAF1, ARPC5, SMARCE1, DCTN3, API5, SRSF3, SAP18, DPP7, HSPA4, CTSZ, PELP1, MTHFD1, UBAP2L, IL18, CALD1, P4HB, HNRNPM, PLAA, HMGN2, RBM39, RPL36, ANXA6, RPS23, PRDX2, ANXA11, NDUFA5, ATIC, CTSB, SRSF6, IVD, KTN1, PTGR1, NAMPT, NOP10, TYMP, S100A10, MRPS5, DDX17, ACYP1, CDV3, HNRNPUL2, RBM4, TRAPPC3, EIF2S2, MYO1C, TPD52L2, RALY, UPP1, RPS20, COPS7A, DDX23, ZYX, SRSF4, GOLGA2, IRF2BPL, NOC2L, RPL18A, DSP, ACLY, FNBP1L, RAD23B, MDH1, ILKAP, GBE1, NDRG1, CSNK2B, ABCE1, CMPK1, NDUFV2, IPO5, MACROD1, TOMM70, MICAL1, HDLBP, GLO1, OGT, SUCLG2, RPA3, HSPD1, PLS3, HDHD5, GRHPR, SF3A2, RPS2, GFPT1, TSN, LRRC59, ANXA1, GBA1, MRPL53, HABP4, ATP5ME, TMEM109, NHP2, AIMP2, KHSRP, SMC2, TIMM13, CAPZA1, PFAS, TCEA1, NCEH1, TFG, TWF1, GSR, PTPA, TRIP13, JUP, CORO1C, RABEP1, DTYMK, YWHAZ
Column: mmc5.xlsx-all_proteins-Unnamed_3

Paper: PMC12005352 (part 6 of 7)
